Paper: PMC6178623
Source: Rummagene, which extracts columns of genes from supplementary tables. Genes are given as human symbols even where the study used another organism, and not in the table's order.

Column: mbo005184093sd1.xlsx-RAC-MS_Experiment_1-RAC-MS_Experiment_1
Genes (29): STRBP, ZNF346, IGF2BP3, SON, SART3, TRIM71, NCBP1, HNRNPAB, ILF3, SNRPD2, HNRNPA1, STAU1, SYNCRIP, P4HA1, DHX36, HNRNPA2B1, SF3B1, HNRNPR, HNRNPA3, ILF2, RBMS1, HNRNPU, IGF2BP1, HNRNPL, HNRNPUL2, IGF2BP2, LIN28B, ZFR, RPS15A

Column: mbo005184093sd1.xlsx-RAC-MS_Experiment_2-RAC_MS_Experiment_2
Genes (29): P4HA1, IGF2BP3, TRIM71, HNRNPR, HNRNPU, SNRPD2, ZFR, RPS15A, STRBP, ILF2, RBMS1, SF3B1, HNRNPA3, DHX9, HNRNPAB, HNRNPA1, ILF3, NCBP1, STAU1, IGF2BP2, DHX36, HNRNPA2B1, HNRNPL, ZNF346, SON, IGF2BP1, SYNCRIP, SART3, LIN28B
